Paper: PMC12390769 (part 12 of 23)
Gene lists read by software from the paper's tables and supplementary files (Rummagene). Names were converted to human gene symbols, whatever the organism studied; row order is not kept.

Column: CTM2-15-e70449-s002.xlsx-Table_S18-Unnamed_56
Genes (395): CSDE1, RAB3C, FBXO2, MADD, GABRB3, NAXE, HACD3, GLRX, PIP4K2C, RTCA, RPS10, HNRNPU, HIP1R, CUL5, ACAN, ACAT1, PAIP1, TXN, GDAP1, ATE1, TPI1, ACSS1, TRIM28, LONP1, CA1, HAPLN1, ALDOC, DCXR, ATL1, NCAN, DBI, ANXA11, TMT1A, ISOC2, VPS51, VPS4A, TSTD1, RAB3GAP1, RAPGEF4, IGSF1, VPS45, CAPZA2, EIF2S3, MACROH2A1, BCAP31, AKAP12, TIAM2, MEAK7, MAP2, RAB6A, MRPS27, UBE2D3, LSM1, GDA, SNX27, SVIP, ELP3, HBB, PGLS, NDUFS4, IFIT3, DSTN, TMX3, STRAP, TACC1, RTN3, PEBP1, POLR2B, ALDOA, NEDD8, MYO18A, RNASET2, NT5C1A, SULT4A1, PRKDC, CCDC6, NME1, CTNND1, MAPK3, OSTF1, LRRC40, NDUFS3, ACTN2, ELOB, NCAM1, CISD2, RHOA, RUVBL1, DLGAP1, CD47, HP1BP3, OPA1, ISOC1, MFN2, PTPRZ1, CAMK1, NUCB2, HPCA, EFTUD2, SLC25A27, SULT1A1, PPP1R3F, MDH1, PDIA3, NDUFS5, AIMP1, RHOT1, CORO1C, LDHB, NDUFA6, MAPRE3, PNPO, PPP2R1A, TKT, LRRC57, OLA1, NBEA, SNRPB, DDX1, AHNAK, HUWE1, VPS18, HNRNPD, CALU, CYRIA, ATP5F1B, URM1, SPTB, MARS1, NCAM2, HOMER1, AHNAK2, GSTM2, MFF, ATP6V0D1, ARVCF, PTGR1, RPS8, PUF60, PTPN5, PRRT1, CHI3L1, HSPE1, CAT, PSAT1, HNRNPUL2, SLC25A13, MAPRE2, ACOX1, HSPA12A, HINT2, HCFC1, TRIO, PNPLA6, DOCK3, PAFAH1B1, MICAL3, KCTD12, IVD, ATAD3A, MAP1B, APBB1, CST3, NMT1, NIPSNAP3A, YARS1, UQCRH, PREP, PCYT2, RAB7A, PPP1R1B, EGFR, DHX9, IST1, FLOT2, TBCA, RYR2, MT-CO1, CIRBP, WDR47, DDX39B, CYRIB, NOVA1, GOT1, PPT1, SLC7A10, LAMTOR1, PRKCG, HGS, TARS1, LDHA, EIF2S1, HADHB, NAP1L1, SORBS2, TTLL12, SRPK2, TIMM10, TIMM44, LNPK, ZYX, BCKDHB, SEC24C, ILF3, SLC4A1, USP7, ALDH7A1, HNRNPM, SCCPDH, GNA11, MICU1, FBXO41, CTTN, RELCH, SCAI, USP11, ACO2, CAPNS1, NDUFB11, CCAR2, SEC61B, STUB1, GUCY1B1, HBD, RIMS1, CERS1, ARFGEF2, DARS1, GET3, NEFH, DAP3, ME3, PFAS, CALR, VPS29, EPB41L3, SPACA1, LZTFL1, REPS2, CAMK4, SCRN3, RASA1, ACBD3, FKBP3, SHANK3, PALM, MGRN1, STX1A, NUP155, C4BPA, PPFIA3, FHL1, VCAN, DDX17, KIAA1549L, SHISA4, TTYH1, TUBA8, WASHC5, SPTBN1, CALB2, DGLUCY, PLA2G6, ANP32A, CADM1, DDT, AP3B2, TCP1, VARS1, TIMM50, GJA1, NGEF, RECQL, RAC1, TPD52L2, THY1, CDC42BPB, PRKCA, GNG2, PSMD11, SF3B2, RAB23, MICOS13, TMEM132A, TMEM167A, PGD, ROGDI, NCKIPSD, ATP6AP2, LSAMP, PRNP, TMEM35A, RPLP0, APRT, LANCL1, EEF2, STRN3, RO60, GABRA3, PTRHD1, PRMT1, NAPG, DDB1, COMMD1, SEPTIN11, RAD23B, TRAPPC1, BANF1, FABP3, GNG4, GAA, MT-ND5, HSPA13, KNDC1, FIS1, QKI, RABL6, RGS6, GSPT1, PRDX5, CACNB3, PPP3CC, ENO2, PHYHIPL, PCK2, AP3M2, TPR, AHCY, FAHD1, TCEAL6, PIK3C3, SRSF1, PTBP1, PLBD2, MACF1, SYNJ1, CHGA, PRRC2C, MAPRE1, RCAN2, CLCN4, CLASP1, AKR1B1, DCLK1, HDDC2, TCEAL5, UCHL1, LMNB2, CRIP2, ACP1, SYT12, CARMIL2, PPP1R2, PDHB, XRCC5, IDH3A, NCEH1, MAP1A, HNRNPF, VPS50, SNRNP200, KIF21A, ATG2B, MAPT, FABP7, PANK4, XRCC6, DOCK4, ILF2, PRPF8, DDX6, SRP14, SNX4, RANBP2, CETN2, HDHD2, PTK2, TRPV2, TMEM94, ARPC5L, MBOAT7, ACTL6B, ISCA2, LRRC75A, ATP1B2, PDPK1, FLII, NDUFS6, GNB2, SLC12A5, MAP6, RHOG, RPL30, CNKSR2, HP

Column: CTM2-15-e70449-s002.xlsx-Table_S18-Unnamed_63
Genes (280): PARP1, NACA, CADM1, LGI3, PLXNC1, ATP5F1D, CLU, SORBS2, APMAP, TUFM, TIAM2, ALDOC, ABLIM1, ASPSCR1, ABAT, EPB41L3, STRIP1, ANKFY1, SIRT2, SCN2A, ENO2, CETN2, GPM6A, PRKAA2, ATL2, PRKCG, RBP1, ATP6V1C1, HTT, GATM, APLP2, PLXNA1, NDUFS6, NCEH1, BZW1, HNRNPF, CSRP1, ACSS3, SSBP1, PSMB2, PMP2, NCKAP1, SEL1L, SYT2, GRIA1, QDPR, ANXA4, ECH1, EEF1B2, PRELP, HAPLN1, MT-ND4, MAP1B, PLPP3, EXOC4, GDI2, GBE1, CST3, IST1, CLCN4, CTNNB1, AAK1, STRAP, MSI2, H1-5, MAP1A, BRINP2, ACAT1, CTBP1, LANCL1, ZYX, VPS51, SLC1A4, INA, CAPNS1, GLS, ASS1, SEPTIN4, CACNA2D1, MT-ND5, CKB, CDH2, RNF7, SCAMP1, ACAA2, ISG15, L1CAM, RFTN1, TPI1, GGA1, ATP1B1, NDUFB11, TMED8, TIAL1, SDHA, ATP5F1A, CA2, NDUFV1, VPS28, MT-ND1, ISLR2, RPL11, PPA1, PACSIN1, CDC42BPB, LRRC57, GRIA2, HINT1, UBE2O, AHNAK, CD47, COMMD3, NUP155, PSMB5, GABRB3, PIP4K2C, RHEB, DPYSL4, TCP1, PRNP, SEC61B, AKAP12, USP14, ASTN1, LGI1, TOMM34, WDR81, PAFAH1B1, CNTN2, ATP5F1B, CHL1, AKR1B1, PCBP3, MAP7D1, ATP1B2, HPRT1, CALB2, PPM1A, SHANK3, PNPO, ABCF1, GAPDH, DIP2B, ACAN, ANK2, SLC12A5, TXN, PAIP1, SLC39A10, FLOT2, GABBR2, COPS8, ACO2, ADGRL3, HAPLN4, NECTIN1, UGGT1, CTNNA2, RPN1, SLC25A5, BSCL2, CA4, AHSG, MAOB, VPS16, REEP5, PTBP1, WASF1, TBC1D24, ABI1, LDHB, CALU, ATP5F1C, ITPKA, NMT1, ATP8A1, SPACA1, MAPRE1, DSTN, DPYSL3, SNX17, PLEKHA6, STMN1, MTARC2, GSPT1, HAPLN2, SPRYD7, ALDH4A1, DAAM1, SMARCA2, GHDC, CHMP4A, ACACA, NEFH, NDUFS5, PREB, NCAN, C1QC, PVALB, EMC1, TMEM94, GOT1, MRPS9, RYR2, SERINC1, UBA6, STX1A, MBNL1, LAMTOR1, RPL12, KIF1A, GGT7, NEFM, WDR7, PHB2, TNPO3, COMTD1, DPP10, KIF21A, BORCS7, RPL7, MTMR12, NEFL, HPCA, NGEF, VCAN, SCCPDH, DHRS7B, MADD, DIRAS2, PGM2L1, TPP2, MBP, PDE2A, PPP1R3F, AARS1, ATP5PB, PFKL, DNAJA2, ARVCF, PDPK1, ICAM1, PDF, SH3GL3, SNX4, CAMK2D, RHOG, PMPCA, CPNE5, MIA3, RCAN1, CALR, NDUFA8, BCAS1, TAGLN2, PRPF8, RRAS, SRP14, CRK, HSPE1, KCNA1, ADAM23, DCLK1, DDX6, HSPA4L, ACYP2, INF2, RPE, YARS1, NAPG, PGM1, ITM2B, TKT, IDH3A, LASP1, PSMD11, TXNDC17, AP3D1, CSDE1, DPP6

Column: CTM2-15-e70449-s002.xlsx-Table_S18-Unnamed_70
Genes (213): AHNAK, ISG15, EIF4B, PSMA6, DNM3, GABRA2, FBXO41, SLC6A1, XPOT, MEMO1, NAE1, CCK, DIRAS2, TFAM, PHACTR1, MTMR7, AFDN, MRPL13, GPD1L, HDAC2, RABGGTA, DDX17, NEGR1, RPL8, NEFL, LGALS1, LGALS3BP, SYT2, SCN2B, CHMP1B, UBE2M, HP1BP3, MGRN1, DDX6, NEFH, CC2D1A, HSPA4L, LANCL1, ENDOD1, TF, PRUNE2, CFL2, DST, RPL12, EIF2S3, PSMD11, ECH1, MAT2A, PCSK1N, TCP1, GAS7, CA4, FGF1, RUFY3, DBI, CALB2, DDRGK1, OSBPL1A, PACSIN1, SCCPDH, DPP6, AVL9, UBE2O, MAPRE1, SORBS2, LDHB, APRT, MFSD6, PNPO, RTN1, ATP1B2, LMBRD2, NDUFAF7, PPP1R16B, PTBP1, FBXO2, RPL26L1, CRK, NECTIN1, REPS2, TERF2IP, RYR2, CETN2, EPB41L1, AQP4, CTNND1, RHEB, CDH2, COMTD1, NACA, PRPF8, TPP2, CNTN2, MADD, ACP1, ATP5F1A, ATP8A2, MT-ATP8, PDE12, LASP1, AARS1, SUMF2, SERPING1, CAPNS1, WASHC3, PIP4K2C, NAXE, MAP1B, CD47, ENO1, DCPS, CADM1, HAPLN4, LRRC57, TTC9, AKR7A2, TCEAL5, SHANK3, ACO2, RPSA, PPP1R1B, PGM1, DPYSL4, SDHA, IDH3A, MAGI1, S100A16, SCAMP1, PMP2, SUMO1, HIBCH, PDIA6, ANK2, PPP1R3F, EMD, DDX19A, ALDOC, LUC7L2, FLOT1, ACAN, STRIP1, NAP1L1, WASL, SPACA1, ATP1A3, PCBP3, FMR1, PFKL, DSTN, GHDC, GGT7, SEMA7A, NCKAP1, PHF24, IDH2, FASN, DIP2B, PC, RIMS1, ATP6V1H, TKT, ZYX, AGRN, TNPO3, GPM6A, SYT11, SLC12A2, PICALM, CAMK1, VAPA, LGI3, H1-2, TXN2, ARPC5L, FLOT2, HNRNPU, ATP5F1B, OPA1, NECAP1, ARVCF, RPL7, GAR1, CALR, LAMTOR1, RECQL, YARS1, GPRIN1, ANKFY1, SNX4, NBEA, USP7, SLC8A2, MTMR12, SLC25A5, PALM, HAPLN1, FABP7, MYL6, L1CAM, PGD, LGI1, PPP3CA, DLG1, KIAA1671, CTNNB1, ATP6V1C1, CTBP1, MPP1, EPRS1, DLG2, MRAS, SEC31A, CLU

Column: CTM2-15-e70449-s002.xlsx-Table_S18-Unnamed_77
Genes (266): IDH3G, ATP6V1C1, COASY, HSPD1, DHRS4, CAD, COL18A1, GDA, PSME2, AHNAK, SYNJ1, YARS1, PAIP1, ALDH1A1, PPP2R1A, NACAD, EIF2B4, CHMP2A, PFKM, MAP1S, DENR, CAMKK1, NT5C1A, S100A9, PLEKHO2, LMNB2, GRSF1, PFKP, MTURN, NOVA1, TSLIG3B, MECP2, ACAT1, TAGLN2, CNBP, PSIP1, ALDOC, XRCC5, ACY1, EEF1B2, HDGF, TNC, SUCLG1, ALDOA, HNRNPH1, RPS23, LMAN2, FMN2, PTMS, ECHS1, U2AF2, CETN2, NCOA7, PRKDC, LSAMP, LDHA, MT-ND3, CSDE1, NDUFS2, COX6B1, SLC12A2, STRAP, FGG, CNRIP1, TPI1, RCAN2, VARS1, PSMC5, GATM, GRIN2A, IGLL5, SRI, SAMHD1, PRDX1, NDUFAF7, PSMD12, MEMO1, COPB1, GPR37L1, CHGA, CDH2, CD81, EML2, PRDX6, MT-ND4, PLCG1, CLIC4, NPM1, PANX1, PTGR2, ANXA4, CS, ADGRL3, TOMM40, PPT1, EMD, LMNA, RPS6KA2, LONRF2, SRSF1, GHDC, H2AZ2, NSF, OGDH, NDUFV1, DYNC1H1, PAFAH1B3, NCAN, ITGB1, OSTF1, CA1, PURA, HNRNPK, HAPLN4, HIP1R, HEPACAM, DHX9, GLRX, RTN3, HSPE1, MDH1, SLC44A1, FSD1, RCN2, FUBP1, LRRC73, SNCA, HNRNPU, GPX4, PLEKHA6, NT5DC3, AP2M1, NAPG, TTLL12, OGDHL, CCAR2, DCTN3, SVIP, ARFIP1, TCEAL5, PIN1, GCLC, ME3, TLN1, CKB, TBCA, TRIM28, HUWE1, CRABP1, KIF21A, ACTL6B, DSTN, GSTT2B, FABP3, ARFGEF3, PHB1, PRUNE2, SRSF2, RO60, STK32C, AGPAT4, MATR3, RAB7A, GAA, MACROH2A1, SRSF10, EIF3K, HSPH1, HNRNPM, GABRB1, HSPA4L, RPL12, RARS1, PC, CCT7, LIN7A, NMT1, CLTC, TOMM34, FBXO2, MSI2, PRKCG, GNA11, ATP6V1B2, ACTN2, ATP5F1C, SNX5, PTMA, STX7, SERPING1, UBE2Q1, HAPLN1, ACO2, DCXR, CLEC2L, IDH3A, CD59, MPST, PPP3CC, ANXA2, QKI, TMEM132A, ILF3, HP1BP3, IGSF1, HNRNPF, GDAP1L1, NUDT21, CP, ARHGAP44, GFAP, UQCRC1, FTH1, TMEM94, CD47, HSPA1B, SF3B2, PAM16, MAPRE3, FARSB, SLC25A6, CFL1, SNRNP70, HNRNPA1, ACLY, LYRM4, GIGYF2, PPP1R1B, IST1, ATP6V1A, HSP90AB1, DDX6, OLA1, CRTC1, SPACA1, SLC7A10, ATP5F1A, CACNG3, XRCC6, UROD, WDR45, SFPQ, CAPS, TMSB4X, GAPDH, GUCY1A2, DDX17, PTBP1, ATP5F1B, HDGFL3, SCCPDH, SLC25A27, DAB2IP, HSPB6, MTCH2, CALB1, GMPS, GLS, CFL2, PRNP, LANCL1, RYR2, TCP1, GRK5, SHMT2, CD44

Column: CTM2-15-e70449-s002.xlsx-Table_S18-Unnamed_84
Genes (213): HSPG2, REEP2, BECN1, GPM6A, PKM, RAP2A, TMEM65, TRA2B, ATP5F1B, PRRT1, PRDX5, SNRPB, SCP2, RUNDC3A, ATP1B3, SGPL1, WDR11, NUTF2, MT3, STX1A, WDR1, NLGN3, FN1, KIF5B, MT-CYB, GOLPH3, GRIN1, ADCY1, ITIH4, C1QC, DCTN2, COX6B1, ATIC, EHD3, MTCH1, GPD2, MAOA, RGS14, L1CAM, ACAD9, LGI1, SLC6A1, NEFH, SPP1, SCN2A, SLC25A4, JPT1, SEPTIN9, TUBB2A, RAP1B, CUTA, FMN2, EPHA4, ALDH3A2, NCAM2, SV2B, MFN2, HSD17B10, RTCB, FLOT2, MX1, EIF4G2, ETF1, TMLHE, CACNG3, TOM1, APIP, PRELP, RPS29, CNRIP1, HSPA12A, HAX1, APOL2, THTPA, ACAN, VPS35L, LRRC47, PRDX6, PPP3CC, GRK2, MVK, ACO2, CBX5, SLIRP, PIP5K1C, PLPP3, LAMC1, NEFM, CHRM1, ETFA, YIF1B, GRM2, CDH13, CCT8, TFAM, SHMT2, HIP1, UBE2D1, IRGQ, NOLC1, MAT2A, TOLLIP, ALDH18A1, ENO2, NIPSNAP3B, KCNAB2, FASTKD2, ACLY, PHB2, EIF5A, FTH1, GDI2, WASF1, DAG1, EEF1B2, PIK3R4, CD82, TMEM132A, GABRA1, CDV3, KIFBP, MTMR2, NLN, SULT4A1, SORBS1, RPL17, SPART, PFKFB2, NADK2, MTARC2, OGA, PIP4P2, HAPLN1, IDH2, VPS4A, NOP58, TMED9, CHGB, VGF, NID1, AARS1, PDIA3, MAST1, MAOB, TPPP, THEMIS, TRAPPC10, HSPA12B, ATP2A2, LARS1, LYRM7, ATP1A1, NTM, CACNA2D1, GNAI2, CRMP1, EXOC6, APLP2, MT-CO3, PLXNA1, APOE, H3-7, GJA1, MPDU1, STXBP3, BCAP31, PANX1, DPYSL3, SVIP, NDUFS5, SNTA1, MAP1A, TXNDC5, C1QA, MPP1, CORO1C, ECHS1, CTNND2, RCN2, MTCH2, PITHD1, RTN4IP1, ATP6V1B2, PITPNC1, CCDC88A, PFKM, CDK16, ARPP19, CTNND1, CBARP, STXBP6, SLC25A23, PRKACA, APMAP, NDUFB8, ATP2B4, BCL2L13, NECTIN1, LZTFL1, AMPH, ASAH1, CHL1, PDIA6, VPS25, EXOC1, COQ6, LRRFIP2, AQP4, STXBP1, PRKAR2A, ARL2, NUBP2, NUCLEOLIN

Column: CTM2-15-e70449-s002.xlsx-Table_S18-Unnamed_91
Genes (253): HINT1, PHB1, ALDOC, SEC61A1, ME1, PRKACB, PBDC1, MDH2, KARS1, ATP5F1B, EIF3G, MTCH1, HADHA, ME3, AQP4, SV2A, XRCC6, EIF4G2, CORO1C, CAPN5, CRTC1, HNRNPM, SCAMP4, PHYHIPL, SPR, PPP1R7, NDUFA10, PIP4K2B, AGPS, LGI1, UQCRFS1, PRDX5, VTN, SULT1A1, PDE2A, ACSS2, CAMK2D, GOPC, HSPA4L, IDH3A, FLOT2, DDX39B, EPB41L1, SYN3, EIF4B, FLOT1, IGSF21, PGM2L1, AP3M1, KCNAB2, RBM14, SCAMP1, HSPA9, CA4, PRKCE, TMEM245, NASP, NDUFAF2, MYH14, CCDC127, ATP8A1, RPL13, ALDH4A1, PCDHGC5, DAAM2, NDUFA8, DAG1, PPP2R2C, COMMD1, CDH13, CAMK4, OAT, CPNE6, HADHB, MYO1C, ACLY, FBXO2, TOMM40L, DGKA, ACTN2, MCCC2, LRPPRC, SYNE1, HAPLN1, DMTN, XRCC5, PANK2, UQCRC2, HNRNPF, APOL2, ACADVL, ITPA, SPART, ECHS1, NDUFA12, ATP6V1E1, KRT9, MAPK1, CD59, GORASP2, SYNJ1, EEF2, CORO2B, SYT2, UBA1, ATPAF1, TMED9, NUDT21, LYRM4, LGALS1, MICAL3, PRKAR2A, ME2, NCAM1, CPSF7, ACAP2, MT-CYB, GNAS, VSNL1, UQCRC1, C1QC, LRPAP1, PEX5L, HACD3, PDK3, DNAJA3, VAPB, RYR2, AARS1, HP1BP3, CRYZL1, NDUFV2, WDR1, CLIC1, ATP5PO, SLC30A3, EXOC6, ACO2, PPP3CC, HOOK1, ACAA2, H2AZ2, DNAJB2, NADK2, HSPD1, SYT1, EPHA4, NDUFA7, ADGRB2, LARS1, ACOT13, VARS1, SCP2, NAPG, CLCC1, RUFY2, SULT4A1, SDHA, PITHD1, KIAA1671, CKMT1B, DGKB, PHB2, DKC1, TAGLN3, RAB27B, ERP29, CSTB, EIF4H, GNAI2, NBAS, FASTKD2, TUFM, NDUFA6, CUL2, SLC44A2, SLC4A10, GAD1, NUBP2, COX5A, ETFA, NHLRC2, PC, HAPLN4, OPCML, MAST3, NDUFS5, PRPF8, NDUFV1, ALDH5A1, ATP5F1A, EEF1E1, ACTN1, SEPHS1, GPCPD1, GOT1, WDR7, PIP4P1, CCSAP, SHMT2, GNA11, PTPN11, TFAM, BTN3A3, RELA, ATG3, ERP44, NDUFS6, UMPS, MAOA, PLXNA1, DPYSL3, EIF5B, CUL3, RFTN1, MTARC2, MECP2, ETFB, ALDH2, UGT8, CAMKV, APMAP, SDR39U1, HADH, TRAPPC10, C1QB, RPS8, TRAPPC4, MECR, YARS1, H2AX, DOCK4, HYOU1, PSIP1, NDUFS8, OGDH, ERC2, PTPN23, OGA, PANX1, ADAM10, HSP90AB1, DLAT, ZYX, PLCG1, AP3S2, GPM6A, GRIA2, GUCY1A2, PDHA1, SGPL1, TCEAL5, NUP93

Column: CTM2-15-e70449-s002.xlsx-Table_S18-Unnamed_98
Genes (307): RPL18A, WNK1, ETFDH, ADGRB2, NDUFB7, ENO2, PTGDS, GLUL, TP53RK, WDR44, HACL2, ALDH2, ME3, PUDP, PHB2, EVI5L, ACSF2, MOG, UQCRC1, ATP1B3, AGAP1, C1QC, NDUFS6, TALDO1, NDUFC2, CAPN5, HSPA2, COX7A2L, H2BC7, CD44, SEC16A, KIAA1671, SAMM50, GIT2, DHRS7, APOL2, PEA15, PRPF8, MDH2, CNTNAP2, CADPS, ATP5F1B, GNAS, PRKAR1A, MECR, CRYAB, ACTG1, FSCN1, PHB1, AJM1, NDUFS3, MEAK7, LONP1, SAE1, PIP4K2A, HAPLN1, CHRM1, AGPS, BIN1, CDH2, HERC1, LMNB2, EFR3A, HNRNPM, PEX5L, PDLIM3, HMGB1, CYB5R2, IQGAP1, HNRNPA1, MACROH2A2, IARS2, AP3S2, ALDH5A1, STXBP1, RNF11, PRKCE, MAP6D1, NDUFB6, ACADVL, GLOD4, LRP1, PVALB, MYO1C, PHACTR1, APP, PCSK1N, UFSP2, PLPP3, CLDN11, EPHX1, CHM, PCBP2, VSNL1, PHGDH, ITIH4, CAP2, CEND1, ANO10, OPHN1, ACAD9, PHYHIPL, AMBP, RHEB, NUBP2, UCHL5, PEF1, HEBP1, NDUFA2, UBL4A, NDUFV1, ANXA11, SGIP1, SH3GL1, CDH13, SNAPIN, NAPG, AQP1, ELOB, FBLN1, BCAP31, SLC7A8, MYADM, IARS1, ALDOC, SUCLA2, GSTO1, NDUFS5, GSK3B, STX1A, DLGAP3, RUVBL2, ACAA2, RAP1B, CPT1A, H2AZ2, CAPG, TAGLN3, CKB, ADAM10, TCEAL6, PIP4K2B, PRXL2A, NUP93, DYNC1I2, MECP2, CRAT, POLR2H, SPTBN2, VPS28, COPZ1, PHF24, MAOB, RNASET2, HSPBP1, HAPLN4, BCL2L13, OGDHL, VPS16, RPS26, MAP2, OPALIN, BNIP3L, PIP4P2, NDUFS1, IGSF8, SERINC1, PLXNA4, SNX6, CDC42BPB, REEP2, NTRK3, CMAS, ATP5F1A, NDUFS2, NDUFB9, CCDC127, NPTXR, SDR39U1, UQCRFS1, LPGAT1, NUBPL, FASTKD2, SYNJ1, DLAT, AGT, GOT1, CD82, H3-3A, SERPINF1, AQP4, PANX1, CNTNAP1, OMG, PRDX6, HMGCS1, BCKDHA, SSBP1, ME2, SF3B2, CRABP1, GNPDA1, CNN3, RCN2, NLGN3, LGI1, PGLS, VCAN, TMEM245, PFDN4, SNRPB, AHNAK, NFASC, JAM3, SPOCK1, PLEKHB1, DLD, PMVK, PLXNB2, ERP29, HSPA9, TMX3, TJP2, NDUFB3, TRAPPC4, MYO18A, VAPB, RAB22A, ITPR1, RPS8, EIF4A2, LLGL1, H4C2, TUFM, CTTNBP2, RPL36AL, ACOT13, DNM1L, LMNA, NAPEPLD, STMN1, MGST1, SYT2, FMN2, LRPPRC, LARP6, IMMT, LAMTOR5, SLC8A1, CKMT1B, OGDH, HSDL2, MAP4, TRAPPC5, QKI, FLNB, PGAM2, NPC2, OXR1, UQCRC2, SULT4A1, AK3, CNBP, NDUFB10, EFHD1, CELF1, CRYM, PLCB1, AK2, OAT, TNC, MLF2, DGLUCY, PADI2, ALCAM, PAFAH1B3, CA4, ACO2, CNDP2, CLCC1, P2RX7, FLOT2, RAB11FIP5, NDUFA12, USP14, CYB5B, BGN, NADK2, RPS29, TPPP3, CUL2, HSPA4L, SLC44A1, RAB10, NDUFA7, SRSF2, BCAT1, MT-ND5, PSMD12, GUCY1A2, AHCYL1, DENND10, HNRNPU, DPYSL3, CS, PC, VCP

Column: CTM2-15-e70449-s002.xlsx-Table_S18-Unnamed_105
Genes (363): DST, SYT2, CORO1C, SYNJ1, ATP6V1E1, ZYX, STRIP1, APPL2, RAB9A, KRT10, RBP1, SDHA, DLST, GMPS, CAMK4, TUBA4A, IMMT, ATP1B3, GUCY1A2, NDUFAF2, SEPTIN9, PEF1, HADHB, MT-ND5, NDUFB3, ETFDH, ALDH5A1, PPP3CB, BCKDHB, ALDOC, NDUFV1, GPM6A, UFC1, ABHD11, SH3GL3, PIP4P1, MYO5A, PDHX, HSPA4L, EEF1G, CRTC1, TECR, NT5DC1, NDUFA7, MANF, FLOT2, ALDH16A1, STXBP1, ATP5F1A, VARS1, AP3S2, DPYSL3, DRG2, NDUFA6, ATP8A1, MAP1B, CPNE6, STK11, NPTXR, VTI1B, LARP6, ATP5F1C, CAMKV, PSME1, COX17, GAP43, DOCK4, MAOA, CDIP1, CD99L2, SYN2, LINGO1, DGKA, PRKAA2, LGI3, SERINC1, CSDE1, CORO2B, FBLN1, GPM6B, PEA15, SUCLA2, HPRT1, UBA1, CYFIP2, PRKACA, TCEAL5, MDH2, SRSF2, GNAI2, ACO2, MICU1, GAD1, WDR7, FLOT1, DYRK1A, ITCH, LY6H, HSDL2, LARS1, MECP2, ITPKA, NDUFC2, PAFAH1B3, CA4, ANXA6, PANX1, SDR39U1, GIPC1, CRYM, GOT1, COL6A1, SPP1, HAPLN1, ANXA11, FHL1, PC, CLDN11, SLC25A5, GLOD4, PODXL2, HNRNPM, SEPTIN6, IGSF8, SH2B1, ETFA, DGKB, MAPK1, SV2B, EFR3A, FTH1, HSPA4, CDH13, FNTB, GNAZ, ABAT, CAMK2D, NDUFB10, TMED9, RTN4RL2, CAPN5, NMT1, ATP5F1B, ATP2B4, CORO1A, VAT1L, TPP2, ACOT13, EEF1B2, NEFH, ALDH4A1, TJP2, STX1A, APP, TMX1, GNPDA1, MCCC2, ADAM10, PDHA1, HAPLN4, SPART, HSPA12B, SLC44A2, NIF3L1, MTCH1, DLAT, HCN2, IDH3G, GRK2, NDUFS5, UQCRC1, ACAA2, PABPC1, HSPG2, KIAA1217, TGFBRAP1, CNTN1, DGLUCY, SGSM1, PCCA, HMGB1, PLCB1, VPS39, ACYP1, NEFL, CHL1, CS, MAST3, RAP1B, SLC30A3, RPS8, NECTIN1, NDUFA12, CCT4, GANAB, ACYP2, NADK2, OPTN, TMX3, GSTM3, PMP2, PPP3CC, CKB, RPS3, PPM1B, TMLHE, RPL36AL, BCL2L13, CADPS, HADHA, PSD, ATP6V0A1, IDH3A, PDIA3, DNAJB2, LMNB2, SLC4A8, PHB2, ENPP6, ADGRL3, OAT, PLPP3, TFAM, MCAM, SCAMP1, NAPG, MZT2A, SPARCL1, OGDHL, LGI1, PLXNA1, SLC1A4, SEC62, RAB27B, ECHS1, FKBP2, GPRIN1, DMAC1, TMEM132A, ACTG2, SPCS2, NDUFS1, PPFIA1, RUFY2, PCCB, GAK, RGS14, NFU1, PRUNE2, PPA2, TSTD1, ATP5PD, EPHA4, BGN, LPGAT1, NEFM, MVD, UBA2, RYR2, HSPE1, ERLEC1, STMN1, RFTN1, TUFM, VSNL1, KCNAB2, CALM3, VCP, PSMD12, CPNE5, HEPACAM, PPP1CA, ERP44, COX7A2L, SHMT2, PSMC1, MECR, NDUFA8, RPS29, BANF1, CNTNAP2, SOD2, PRDX5, MTCH2, NAT14, UQCRC2, RPLP1, IDE, ADGRB2, VPS8, ACADVL, EIF5A, ENO2, HARS1, RAB11FIP5, GNG4, PRKCE, NAPEPLD, HSPA12A, PDE2A, MT-CYB, ACAN, GOT2, LRPPRC, OGDH, LAMA2, MBP, SARS1, TOM1, ICAM5, TBC1D24, NCAM1, CYB5B, LYSMD2, TOM1L2, AVL9, NME1, RTRAF, SNAP25, PHACTR1, PRKCSH, SCN2A, MAP1S, DIP2B, BNIP3L, RPS12, HINT1, DPP6, PDE1A, SNX12, CADM3, OXR1, ABHD12, ERP29, DCXR, SLC6A17, RHBDD2, CNTN2, MICAL3, PSMB7, EIF4A2, DLGAP3, EEF1A1, FKBP5, FAM171B, EPHB6, CDC5L, NECAB2, MTHFD1, JAM3, TIMM13, APOE, NDUFA10, PVALB, PSIP1, CHRM1, IARS2, DMTN, DKC1, ETFB, COX5B, GSR, IST1

Column: CTM2-15-e70449-s002.xlsx-Table_S18-Unnamed_112
Genes (279): NAPEPLD, VDAC2, FMN2, DST, ACADVL, SPTBN2, GNA13, SEPHS1, ACTN2, ATPAF1, TMLHE, MYCBP2, MYO1C, PML, IGSF8, PANX1, GDA, GBP1, SAMHD1, ARL6IP1, DTNA, ALDOC, TRAPPC1, MYO5C, AQP4, PHYHIPL, RAP1B, NDUFS4, PMP2, KIFBP, UBE2Q1, GNAS, MAPRE2, HSPA4L, FARSB, MEAK7, TUFM, KCTD16, UQCRC1, BCL2L13, NCOA7, RAB2A, GNAI2, SEC62, BCAP31, MDH2, NDUFS1, COMMD1, FTH1, STAT1, PRDX6, NEFH, CNN3, RUVBL2, ISCA1, ENO2, HINT1, CNTNAP1, HSD17B4, MAOB, PGM1, NTRK3, PLPP3, HP1BP3, CDV3, AZGP1, TJP2, GPM6A, PFDN4, DDB1, PHYHD1, ASAH1, CMAS, ETFB, NUBP2, P2RX7, OGA, DRG2, LGI1, PLPPR4, AGTPBP1, CD82, PFKL, SNRPA1, FBL, NDUFB6, SRSF1, EIF4A1, OPCML, CAPN2, UROS, CD99L2, ABHD14B, FCSK, TPM1, NBAS, HCFC1, FNTB, XRCC6, CARS2, ACSL3, FN1, SORD, ATP5F1B, DNM2, EMC2, HSPA1B, IDH3G, AAK1, RASGRF2, SCAI, TAGLN2, MACROH2A1, INPP5K, MTARC2, CDH2, BNIP3L, EPHB6, CSDE1, VPS28, OXR1, MAP7D2, PIP4P1, WDR1, HEPACAM, PTBP1, NDUFV1, NDUFA12, EPHX1, IRGQ, RYR2, RGS14, CASKIN1, THEM6, AQP1, MMAB, NCLN, STX1A, SULT1A1, NEFL, ALDH9A1, SDR39U1, MECP2, SHMT2, DIRAS1, IDH3A, PCCB, HSPA12A, LGALS3, HAPLN1, ACO2, EPHA4, RFTN1, ADGRB2, TMEM245, RBM8A, MT-ND5, PPM1A, SERINC1, MAOA, UCHL1, ETFA, MACROH2A2, PLCB1, SYNJ1, CALM3, PBDC1, TMT1A, RALB, VGF, NDUFAF2, OGDHL, RPL36, ALCAM, UGT8, SCP2, XRCC5, ILF2, MAP2, HNRNPU, JPT1, UFC1, GSTO1, TMX3, SNCG, NAPG, NECTIN1, EXOC6, DYRK1A, ATP2B2, PMVK, PEX5L, TRIM25, PHKB, PRKDC, TAGLN3, NDUFA7, TECR, DPYSL3, DCXR, GNPDA1, RPS6KA2, HSPBP1, SV2B, ALDH5A1, DHX9, MAPT, SLC1A3, NDUFS5, CHCHD3, H2AZ2, PRKACA, FLNA, RAB5C, OPHN1, CTSB, CADPS, MAP1A, PYGB, UQCRFS1, PIP4P2, MTM1, VCP, CDH13, CORO7, GAMT, ACSS2, CCDC127, MRPL43, ETFDH, RPS29, ATP8A1, HSPH1, PSMA4, NEFM, CACNG3, LARP6, AP3S2, NSDHL, FASTKD2, NDUFA8, FRRS1L, YWHAZ, MAP6, RCN2, PRPF8, GSR, UBA1, CHCHD6, LMNB2, SKIC8, ACTR3B, HAX1, KCNAB2, AGT, TOP1, TRAPPC5, PSMC1, MAST3, ADAM10, MTX2, NDUFA2, LCMT1, CISD2, SCN2B, HAPLN4, HACD3, RPL15, PDLIM5, PTPN23, FARSA, DMXL1, CAPN5, ATP5F1A, ANXA4, ATP2C1, ICAM1, NUDT21, ANXA2

Column: CTM2-15-e70449-s002.xlsx-Table_S18-Unnamed_119
Genes (243): NDUFV1, NAPEPLD, ABCD2, ALDOC, BCKDHB, DDX39B, HARS1, HADHA, HSPA12A, TUBB3, FNBP1, HTRA1, ME3, CAMSAP1, CAMK2D, XRCC5, SLC12A5, TMEM167A, HAPLN4, SLC25A4, TFAM, APMAP, IGLON5, METAP1, MRPL23, PRKACB, OAT, ERP29, MAP6, EIF3F, EML2, WDR11, ALDH4A1, SV2B, AGK, NFU1, TUBGCP3, GARS1, EIF5A, ISLR2, NEFM, GLMN, ACOT9, ARRB1, PFKM, UBA1, MACROH2A1, GNAS, VPS35, PRKDC, RUFY3, NDUFA7, CUTA, CTNNB1, CTNND1, TAF15, ATP5F1B, RAD23B, RYR2, VPS45, IDE, KIFBP, PMP2, VWA5A, XRCC6, GDA, EPHX1, OGDH, LGI1, SRC, FLOT2, CUL2, ISCU, DPYSL3, EPHA4, CAPN5, ATP1B3, AQP4, AARS1, ATP6AP1, ALKBH4, AGRN, FLOT1, CDC5L, CNBP, PYGB, NDUFS7, CNTNAP1, NBAS, AAK1, SLC4A10, LARS1, CAMSAP3, AP2S1, PHPT1, MXRA7, SSR1, HINT1, SLC17A6, TAGLN3, MRPL19, ATPAF1, PLPPR2, ACYP2, RALB, PVALB, CCDC127, SYT2, PHYHIPL, MYO5C, SCN2A, CSDE1, SV2A, MPP2, ATP6V1C1, HP1BP3, HYOU1, HSPG2, MAOB, PDIA3, TRIO, GABRA3, CALB2, RFTN1, RCN2, CD200, TXNDC5, TMED5, GPD1, ACLY, VDAC2, PRKAA2, ACO2, OXR1, AKAP12, ARHGEF2, LGALS1, H2AZ2, ABHD12, IGSF8, SNCG, PRDX6, RAP2A, ENSA, SYT1, MBLAC2, SLC27A1, PANX1, SLC25A12, SHANK1, SCAMP1, MVK, BPNT1, GNAZ, STXBP1, H1-0, ADAM10, EEF2, PDE2A, FTH1, ECHS1, SLC1A4, STX1A, GABRB1, ABHD17B, PGK1, EFTUD2, PPP3CC, NAPG, MAPRE2, FN1, ATP5F1D, CACNG3, WDR7, SDR39U1, NEFL, SORD, HSPA4, MT-ND5, TMED9, ARL6IP1, PEX5L, APIP, ACAT2, MTCH1, CADM3, SHMT2, UQCRFS1, MAOA, PRPF8, NEFH, PRKACA, MTCH2, SERINC1, MRPL15, ACADVL, PPP6R1, KCNAB2, MAP2, PON2, BNIP3L, DYNC1LI2, MAP1B, MAST3, ADGRB2, CDH13, LCMT1, ELMO1, PLPP3, GOT1, HSD17B12, ARL6IP5, VPS16, MTARC2, GHDC, THEMIS, ACAN, RPL36AL, RAB11FIP5, FARSA, CXADR, CORO1C, DDB1, PC, NDUFS5, FIG4, AP2A1, MAP1A, CD47, RTN4RL2, AGAP1, CORO2B, TMEM245, PLXNA1, ETFA, ATP8A1, LRBA, GAD1, HSPA4L, ATP6AP2, ACTN1, HACD3, WDFY1

Column: CTM2-15-e70449-s002.xlsx-Table_S18-Unnamed_126
Genes (436): CPNE5, SYNGR3, TMT1A, LMNA, AP3S2, HACE1, RPL36, SYNPR, CCT8, AKR1C2, NUDT21, ASAH1, HBD, DDT, BSN, NSF, ACOX1, CMAS, H2AZ2, ME1, GPX4, STUM, HNRNPM, ME3, LRRC75A, ARPIN, ATP5PB, PCBP1, USP5, SHPK, LARP1, ECHS1, ACTL6B, GNAI3, TBC1D24, KRT9, DBN1, RPS25, FABP7, PLPP3, PXK, ELMO1, H1-0, BCKDHB, HNRNPR, HNRNPH1, HNRNPU, PRKDC, SNRPD2, RPL37A, MAP1B, PCMT1, PSIP1, SCAI, PSMD12, DRG2, MAP2, ARF4, ALDH1A1, RCN2, BASP1, WDR13, RAPH1, FLNB, PTK2B, TTC1, ADD1, PIP4K2A, NECAB2, MICAL3, ACSS2, TARS1, GNG2, FARSB, CHL1, AHNAK2, ADAM10, UQCRH, FBXO2, MTCH1, PPFIA1, MBOAT7, ATP6V0D1, LY6H, DST, HDHD2, CRYZL1, PTBP1, CD99L2, CHGB, CD59, LPGAT1, APBB1, TPR, MAPK3, CNTNAP1, AKAP12, PPT1, PLEKHB1, DYNC1I1, DDB1, MPP2, SEPTIN6, PITPNA, MAG, PYGM, IQSEC1, TAGLN3, NCAM1, GLRX, SLC12A5, ENO2, HACL2, MACROH2A1, SVIP, TAGLN, LSM12, PRPF8, ACTN2, IDH3A, UCHL1, CCDC6, IPO7, THEMIS, BBOX1, CAPNS1, RPSA, SEPTIN11, IRGQ, OLFM3, BCL2L13, AKT3, GNAO1, FBXL16, CORO1A, FAIM2, ATAD3A, SAE1, ASS1, ABHD14B, PRPSAP1, LRRC59, UBE3C, RPL36AL, SEC61B, SCFD1, XRCC6, PIP5K1C, FARSA, SNCG, ADK, GCLC, ALDOA, NUDT14, RAB3C, PGBD5, CNTN2, ELP3, AGTPBP1, PRRT2, COPE, SART3, SRSF1, PRDX6, VAT1L, PAFAH1B1, AAK1, PSME2, PRKCG, GIT1, NONO, EMC7, GPI, VGF, STRAP, CASKIN1, NPTX1, SLC25A27, ATL1, GDA, DDX17, ATP6V1A, CRMP1, GNB2, MTARC2, LAMP2, FTO, SIRPA, IMMT, KIAA1217, DHX9, PCYT2, NCOA7, GSK3B, H1-10, SLC2A1, RELA, OLA1, QKI, NDUFS5, NDUFC2, TJP2, SSB, TGM2, HNRNPF, PACS1, GLIPR2, RPN1, CEP170B, TMSB10, CNP, ILF2, OXR1, ACAD9, COPS4, DAAM2, SEPTIN5, CPLX2, PLPBP, CRIP2, LMAN2, HNRNPK, SNRPB, RAP2A, ABCB8, PRKAR2A, FCSK, NAPG, PPP2R1A, UFSP2, GPRIN1, DNM1, RAP1B, DBNL, SYNJ1, CPM, DNPEP, HSD17B4, PLXNB2, HAPLN1, HDAC2, MYO1D, MAP2K4, H1-2, PHF24, ACOT9, ACSL6, SERINC1, PTGR1, CBR3, NUBP2, MECR, EPB41L3, GAA, AGK, MEAK7, ILF3, HYOU1, TRAPPC5, KSR1, PON2, INA, EIF4G2, CPNE4, DLG2, PFKFB2, PGAM1, ACAT2, SNRPD3, GIT2, RUVBL1, PPP3CB, NDUFAF3, IGSF1, HP1BP3, SYN2, ADAM22, RNH1, FABP3, RPN2, PSD3, SRSF2, BNIP1, RAP1GAP, DDX39B, HSPA4, TXN2, PAK1, ANXA6, PPA1, NRCAM, CADM1, UBE2N, NAPB, DENND10, PRKCB, MACROH2A2, CNRIP1, SEPTIN3, DNAJC6, GAD1, PGM2L1, MYEF2, RUVBL2, ATIC, CHCHD6, RGS7, ATP2B2, MARCKS, PGRMC1, RAB3A, TMED9, JPT1, ASPA, STXBP5, USP11, CPEB3, ANP32A, PSMD5, GCN1, SYNCRIP, UBA2, MAPRE2, MECP2, RTN1, HNRNPD, FUBP1, PANX1, CHRM1, BAIAP2, CNBP, DCPS, ACO2, MARCKSL1, IST1, WASHC5, AGPAT5, LGI3, TMEM245, GLUD1, SLC25A12, C2CD4C, CALB2, CPSF7, C1QC, NDUFB11, HINT1, STX7, HSPA12A, FRRS1L, ISCA1, ASRGL1, NDUFA13, SERPINF1, LDHA, ACTR3B, CNR1, HIP1R, SLC6A11, PALM, IQGAP1, DPP10, ELAVL4, DDX3X, SPTBN2, SLC44A1, CNTN1, TMX3, ITIH4, TIAM1, FNTB, AP2B1, MAP7D1, ITPKA, LSAMP, SFPQ, RO60, AMPH, CORO1C, FN3K, H2BC7, PSMA4, OPHN1, TAGLN2, SUGP2, ERLIN2, ATP6V1H, HLA-DRA, TCEAL6, MARK2, PSME1, MATR3, CLASP1, SYNPO, L3HYPDH, ARFGAP1, CTNND2, GHDC, DSTN, TSLIG3B, DDHD2, XRCC5, DNM2, DHX15, NPM1, LCMT1, ATCAY, DDX6, SLC4A1, RPS16, H4C2, KCNA2, SORT1, PTGES2, LMNB2, PGK1, ARRB1, PRXL2A, VPS26B, NUMBL, RHOT1, ANLN, NT5DC3, AP3B2, MDH2, RYR2, RPS29, BANF1, GM2A, ALCAM, DNAJB4, BGN, MYH9, CDH13, CPE, MTX2

Column: CTM2-15-e70449-s002.xlsx-Table_S18-Unnamed_133
Genes (416): NCAM2, RTCA, TTYH1, PAFAH1B1, MTHFD1, SYNPO, IST1, NUMA1, DPP7, ME3, VPS26B, NCKIPSD, VPS53, NT5C1A, MBLAC2, CSDE1, MARCHF5, RCAN2, LRRC7, HDDC2, PANK4, MAPRE2, DGKA, CAPNS1, PREP, INA, SH3GLB2, PRKDC, PTPN5, AK5, PFAS, VGF, PHF24, TJP2, GSKIP, VPS29, HDHD2, FASTKD2, SLC12A5, NPEPL1, CNTN1, NCOA7, PIP4K2C, CCT2, FLOT2, NBAS, PRDX6, ATG3, CYC1, RUVBL2, ACO2, SERPINF1, EGFR, RAD23B, PRXL2A, PLCB1, PPT1, GNAI3, CCNF, ALDOA, PAIP1, GOT1, RYR2, LMNA, AGAP2, MAOA, LRRC57, CPLX2, LIPA, PNPO, PLXNB2, UCHL1, TKT, FKBP3, ACYP1, NUBP2, CADM1, CLIC1, CEP170B, DDX39B, ME1, SIRPA, CRACDL, DCLK1, CALR, ILF3, CCDC136, BCKDHB, FAHD1, MBOAT7, STXBP5, RAB3A, PRKAR1A, PRMT1, ABHD14B, PRRT2, SNCG, H2AZ2, AGPAT5, CYFIP1, NDUFAF3, KIFBP, PIK3R4, RUVBL1, TMEM167A, RPS10, SCP2, AJM1, ATP5F1B, NUDT14, VAPB, EFTUD2, TBC1D10B, DNAJA1, GLUD1, AP3S2, SYN1, DYNC1I1, PCLO, RPL24, FBXO2, LY6H, ASS1, QKI, NDUFA8, SVIP, POLR2B, ACTR3B, HADHB, CHL1, PCSK1N, GNAS, BTF3L4, CPE, AP3B2, GIPC1, OPTN, TMX3, XRCC6, NT5DC3, PSMC1, TUBA8, TAGLN, SCAI, IRGQ, FBXO41, GUCY1B1, NDUFA7, PALS1, STK32C, FKBP5, SLC25A13, HNRNPUL2, KCNA2, PIP5K1C, PRKCA, ELMO1, LRRC40, KNDC1, WDR13, HNRNPL, NUMBL, LDHA, PACS1, MEAK7, DSTN, DNAJC7, MYO1C, MFN2, THEM6, HGS, PCDH9, PGLS, LSAMP, CAD, CBR1, CALU, PDIA3, LGI3, MAP6, CNR1, TMEM132A, RCN2, SNRPB, TAGLN3, MACROH2A1, LRRC75A, HSPBP1, CHCHD6, SPART, MICU1, CLASP2, CHRM1, ILF2, ECHS1, H1-4, DPP10, ACTN2, NME1, CRIP2, SNX27, TMED5, PANX1, FABP3, RGS14, ADD1, DPP6, YARS1, ANXA6, CA1, DBI, HSPA12A, NUCLEOLIN, EIF2S1, MT-ND5, BSN, IGSF1, NECTIN1, HP1BP3, MECP2, TAGLN2, DDX6, PHYHIPL, MICAL3, NDUFS5, CORO1C, XRCC5, CALB2, VPS45, HECTD4, BAIAP2, IQSEC1, AAK1, ISOC2, WASHC5, DBNL, ADAM22, PSMD5, SULT1A1, GPRIN1, PPOX, EEF2, H1-0, NDUFAF2, NUP93, CYRIB, NPEPPS, GNB2, MAPT, YWHAZ, HSPA13, TPP2, EIF4G2, L1CAM, MACF1, ABCD3, CC2D1A, SEPTIN11, RANBP9, CARMIL2, TPR, PUF60, ABCB7, DFFA, CAPZA2, SSBP1, SLC25A23, HYOU1, CAMK4, HINT1, DDB1, EFR3A, HCFC1, IGSF21, HBD, MAP1A, PDE6D, LAMTOR1, MAPK3, SYNJ1, ENO2, HNRNPU, RPL10A, JPT1, ACAT2, MRAS, TRIO, SNRPD3, BANF1, MTM1, EIF2S3, ATAD3A, PEBP1, ANXA2, CNTN2, CCT3, DOCK4, GNG2, ADCY1, NDUFB11, MLF2, RNASET2, COTL1, ERP29, DNAJC6, NIPSNAP3A, DNAJB2, HNRNPM, SYN2, DDHD2, ACOX1, CAT, STX7, PCBP2, PXK, MAP2K2, SPTB, MCAM, PPP1R9B, MAP2, SGIP1, PTPRZ1, HNRNPF, PRKCG, HNRNPR, AMPH, RGS7, AKAP12, MPP1, CCDC6, PALM, NAPB, SLC25A12, DHX9, CUL5, PGP, MYO18A, TXN, OXR1, GNA11, LMNB2, HAX1, ARF4, NAPG, HACL2, AGK, PSD3, LSM12, TARS1, BGN, TCEAL6, MVP, IGSF8, MARS1, MAGED2, PRRT1, HAGH, PCDH1, CNTNAP1, RAE1, DBN1, MICOS13, WIPF2, NDUFB9, CTNND2, FXYD6, LAMP2, CMAS, DST, ANP32A, MAP1B, HIP1R, HSPA4, CASKIN1, MTARC2, GDA, TMT1A, SLC44A1, NGEF, NRCAM, PADI2, PLPP3, IFIT3, CLASP1, HNRNPD, ELP3, H4C2, FBXL16, PTGR1, PRPF8, CNKSR2, TECPR1, RAB3GAP1, COPE, ADGRB2, CISD2, RPS16, CPM, RAB3C, SNRNP200, XPNPEP1, TPD52L2, OPALIN, CHI3L1, SEC24C, CORO7, BABAM2, CST3, ATL1, PIP4K2A, DAAM2, PLS3, UBR1, MARCKS, PGRMC1, MMS19

Column: CTM2-15-e70449-s002.xlsx-Table_S18-Unnamed_140
Genes (218): HINT1, GOT1, PRDX5, PNMA8B, RAD23B, ATP8B3, SNCG, CMAS, NDUFA8, MAP1A, ATP6V1C1, HACL2, STMN1, PPOX, PRKAA2, RPLP2, DLAT, AMPH, GDI2, ANXA4, TUBB, SLC12A5, IRGQ, AGTPBP1, EEF1B2, CUL2, NDUFB7, PSMD5, PANX1, CACNA2D1, PSMB10, NBAS, ARFGAP1, ADCY1, TRAPPC10, GDE1, ALDH4A1, NCAN, FLOT2, EPHA4, TBC1D5, GAMT, PXK, UBA1, VDAC2, NEFM, AVL9, CD99L2, CHMP4B, IGSF1, MAP7D2, ISLR2, FARSA, CADM1, ACAN, MAP2, PAIP1, DPYSL3, C1QC, GNAS, MTCH1, TAGLN, ATP8A1, ANXA1, DMAC1, GNB5, ATP5F1D, NPEPPS, PDK1, H2AZ2, ERP29, AKAP12, KRT6A, CCNF, UBA6, NDUFS1, NEFH, RTCA, RNF7, TUFM, CEND1, TRIM36, SDHA, NDUFS6, RAB10, TMX3, SERPINH1, WIPF3, RPS16, GABRA1, GAD1, CHCHD3, GFAP, TAGLN2, SCN2A, SLC1A4, CPM, OGA, BCAP31, PRPF8, PLXNA1, ATP5F1B, ETFA, NAPG, GLS, MAST3, TTC9, CKMT1B, MAP6, ITIH4, HTRA1, LMNA, NFU1, MAP7D1, ECHS1, AHNAK, PAFAH1B1, DNAJA1, SNTA1, AAK1, APMAP, FASTKD2, CAMK2D, STX1A, VGF, ACTN1, HSPA4L, SPART, ENO2, VPS16, GATM, MLF2, RPN1, MTARC2, CNN3, MACROH2A2, DRG2, HSD17B4, NDUFA7, ICAM1, OXR1, REEP5, TJP2, IDH3A, MCAM, PIP4K2A, SCAMP1, NDUFAF2, NDUFB9, SAFB, PHB2, DPP7, NDUFB10, OXCT1, TFAM, MRPL45, FN1, POLDIP2, PANK2, MTX2, TPPP3, HAPLN4, ALCAM, CD47, SEMA4D, NDUFS5, AKT3, SLIRP, ABAT, IRS2, MAOB, PIK3R1, ETFB, RAB4B, MSN, ACO2, PNPO, CASKIN1, MTHFD1, SYNJ1, NDUFS7, MT-ND5, BCL2L13, NRCAM, PSMB5, BSN, WDR17, ARL6IP1, AP3S2, SEC62, MYO1C, SLC39A10, NMT1, IQGAP1, HADH, RALB, ARRB1, DOCK4, ADGRB2, PC, ACTR3B, S100A1, HAX1, RPN2, GPM6A, RAB11FIP5, STOML2, HYOU1, GNAI3, CTSB, ADA, GHDC, HAPLN1, ALDOC, PLPP3, SSBP1, TCEAL6, S100A6
